Paper: PMC8611729 (part 1 of 2)
Source: Rummagene, which extracts columns of genes from supplementary tables. Genes are given as human symbols even where the study used another organism, and not in the table's order.

Column: JEM_20202084_TableS7.xlsx-c15-Table_S7_Genes_enriched_in_pathways_in_clusters_2_6_and_15
Caption: E and F and performed a pathway analysis (Fig. 3 E, Table S6, and **Table S7**)  lists genes enriched in pathways in clusters 2, 6, and 15  Click here for additional data file
Genes (1064): BUB1, CISD1, TIPIN, LKAAEAR1, KIR2DL3, FCGR1A, ACYP1, SAC3D1, MRPL39, RUMY3, DCTPP1, LOC389831, PRIM2, FBXO5, EZH2, CSTF2, UCHL3, NUSAP1, HROB, CALD1, BAZ1B, PMVK, CIP2A, PRELID3A, FADS2, AIFM1, BRI3BP, TCP11L2, GPNMB, RFC3, MYB, CPSF3, HMGB3, SEZ6, BYSL, ARHGAP24, CCNF, C5orf34, CHAMP1, MRPL12, OXCT1, SAPCD2, CDC123, DUT, LMNB2, CDCA7, CLTA, TAF5, NEFH, GON7, MLH1, E2F7, FANCD2, GAL, XRCC4, EIF4A3, TTLL12, PDLIM1, TOPBP1, GNB4, GFRA3, POP7, NDUFB3, FIRRM, POLD3, ACAD9, PLCB1, SRD5A3, DDX39A, PTK2, NEK2, HLA-DRB5, TNFSF8, MNDA, CDC25C, GLRX2, CHAF1A, ACTG1, NASP, TEDC2, IDH2, PARPBP, INAFM1, UTP11, CDKN3, SLC27A2, CEP57L1, PYCR1, RFC5, CD163, TMPO, GEN1, DYNC2I2, IFT25, EEF1AKMT4, TICRR, TFAP2A, CENPS-CORT, C1orf162, RRM1, PSMA4, CDCA5, SNAI2, TRAIP, BRME1, BCL2L12, RRP7A, C3orf18, AFMID, NUP85, TFDP1, METTL1, GTSE1, B4GALT2, EIF2S1, PPP2R1B, CTSV, FMN1, PBK, TMEM150A, H4C3, TXNDC17, H4C2, FANCC, AHCY, CENPA, RAB32, RUVBL1, PHGDH, RPP25, DLGAP5, HAUS1, RNASEH2A, HMGA1, XYLB, TUBA1B, GOT2, RAB31, PIMREG, TTK, FKBP10, ETV7, KNTC1, CYP27A1, H3C7, REEP4, SMTN, GMNN, TRIP13, FBXO4, MYBL2, CSE1L, ZBTB16, ZMYND10, RPA3, SERPINA1, MPEG1, NUDT21, CKS2, AIMP2, IL18BP, NR3C2, PRDX3, MND1, PLK4, LAP3, SFXN4, CCT8, WDHD1, DOHH, KIR3DL2, MACROH2A1, BAG2, ZNF695, PSMD14, TRAP1, FBP1, CDT1, SIVA1, POP4, RRP36, TNFAIP2, SEH1L, THOC3, CENPS, SNRNP25, FAM161A, RBBP7, CDCA2, TIMM8A, ASPM, PCNA, H2AC14, CBX3, ASRGL1, HCK, CENPN, MTHFD2, IGFBP3, MARCKS, MCM2, H2AC12, MMS22L, CBR1, ANP32E, ASGR1, RANBP1, CTNNAL1, TUBB6, SNRPE, CFAP20DC, PI4K2B, A2M, GSTZ1, SUPT16H, TERT, E2F2, SLC1A4, ZNF467, DARS2, RAB23, INTS7, SPDL1, PRIM1, KIF18A, SLC19A1, KIF14, CDKN2A, H3C12, NUP37, LILRB2, DEK, PFN2, FANCI, ATAD3B, SMC1A, EFCAB11, MTBP, HASPIN, ACVR2A, ZW10, PRPF19, PAICS, PSMA2, NT5E, COX5A, PSMA5, TP53, EMC9, CEP85, UCHL1, HMGB2, ACAT2, TROAP, ERH, CDCA3, CHAF1B, FEN1, HACD3, HMGB1, BCAT1, UCK2, BUD13, GINS4, ANLN, MT1E, PSMG1, LRRC59, CKS1B, LIG1, RNASE2, CLEC7A, RAD54L, ZWILCH, SLC35D2, ATAD3A, COPRS, CPAP, IFI27L1, E2F1, ANKLE1, ARPC5, NRM, TCF7L2, RUMY4, RAD51, CENPP, MRTO4, KIF18B, CDC6, DMC1, FEZ1, POLA2, SNRPD1, HAT1, RNF130, RFC2, RFC4, PLK1, PRR11, DIAPH3, H2BC12, ALDH4A1, PIGU, ATP5MC3, SDC4, ZGRF1, POC1A, CIBAR1, PCSK1N, MTFR2, BRCA2, CEP15, CFH, MEGF6, LRRC51, CKAP5, PDK4, LDHA, FXYD7, ERAL1, IMPDH2, NSD2, NDUFAB1, CEP128, TESC, STOX1, WDR4, CIT, HOMER3, GATB, XRCC2, MCM8, MSH6, DSN1, PLBD1, KIF4A, MRPL27, POLE2, HADH, PRMT5, FCN1, HAUS5, H2AC16, UMPS, CHCHD4, KCNK7, ANXA2, CENPX, TXN, TUBG1, SACK1D, GEMIN4, PAQR4, PATJ, CASP3, FIGNL1, UBE2T, MCAT, FANCA, C21orf58, DCLRE1B, LMNB1, HIRIP3, MPDU1, RECQL4, DNMT3B, TPM4, MMP23B, FDXR, FARSA, ESCO2, TOP2A, ABCG2, RMI2, PCSK5, NABP2, POLQ, CBX2, SKA1, ELOVL4, ACAT1, GGCT, AARS1, NUP155, TCP1, H2BC13, CTSF, SHCBP1, PARVB, ECI1, SLC29A1, LRR1, SLC7A7, UQCC2, DERA, PRTFDC1, NSG1, DCPS, LRRC42, FKBP3, NFIX, NME1, TYMS, DHFR, CACYBP, KHDC1, FAAP24, BEX5, KIF23, MCUR1, TRIM2, DEPDC4, WDR12, TDP1, VSIG1, FH, RUMY2, CEP152, MSH2, SGO1, OIP5, MTHFD1L, KATNAL1, H2BC11, RND3, SRR, SEMA4C, ARHGAP19, SLC1A7, TIMP2, CCDC18, MCM5, RFX8, MZT1, GEMIN6, TP73, VCAN, ARHGAP11B, CCDC73, STIL, CENPK, MCMBP, TUBB, IMPA2, PTTG1, PLAUR, CENPM, ERI2, GINS1, CITED4, IL6R, WRAP53, UHRF1, ABO, KMT5A, GINS2, TPI1, PRMT3, S100A8, UBR7, RTN4IP1, STMN1, LRRC45, TMEM97, RMDN1, PKMYT1, MRPL51, IFT22, CCDC167, SEPHS1, CEP55, DEPDC1, E2F8, CRYAB, TUBB4B, KCNQ1, CDK2, UQCRC1, CEP72, GINS3, PPIL1, MRPL58, SNRPB, TALDO1, MYL6B, BMAL2, GNG4, GOT1, AURKA, BRIP1, RPA1, ANXA5, CFAP73, DOLPP1, ERI1, CENPQ, AURKB, SFXN2, TTI2, KIF2C, CCN3, EMP1, NEIL3, GSN, SLC25A10, RBBP8, PARP2, TIMP1, NLRP2, KIF15, CAVIN1, MCM6, TXNIP, CENPU, RACGAP1, ALDH1A1, XRCC3, NIPSNAP3A, KIF20B, CDCA7L, SPC25, UBE2S, SKA3, CENPW, EEF1E1, CDC20, MRPL15, PGRMC1, MLANA, NLE1, CCDC86, PSMC3, YEATS4, MRPL13, CCT6A, YWHAE, FN3KRP, PSPH, CCT5, RCC1, RPP40, WDR76, PRRG4, FKBPL, H2BC17, TAFA1, BORA, DTYMK, MRPS14, ATP5F1B, NEMP1, TPX2, WDR90, BIRC5, RCCD1, DNA2, TLCD3B, POLD2, RRM2, GCAT, LSM4, SMC4, KLF1, ILK, COQ3, TMCC3, UNG, S100A9, MEIG1, UBE2C, CENPI, MRPL17, NQO1, BATF3, EXOSC8, HPDL, PGAM1, SPINDOC, IGFBP5, C16orf95, MRPL35, ITPKA, YWHAH, H1-3, FN1, ZNF367, CCNB2, CENPF, PSMA3, CDH19, CENPL, SRPX, KRTAP19-1, H4C9, PPP1R14B, LYPD3, MRPL37, KRT1, EFNA1, ACOT7, NCAPD3, TIMM23, LYPD5, GCNT4, PLP1, COTL1, LILRA5, CKAP4, REXO5, NET1, DHCR24, FANCB, NEURL1B, TST, HMBS, CENPE, ACTL6A, SSRP1, ECT2, POLR3G, MDH1, TRMT10A, ZSCAN18, GALE, HSD17B6, SORD, SPI1, NUDT1, NUP93, VANGL1, ITGB3BP, TEX48, DSCC1, RAD51C, DNMT1, SASS6, KIF20A, C1QBP, SELENOM, PGM2, LSM3, MAP3K20, SKP2, CTPS1, SUCLA2, SMC3, PXMP2, MICB, TSFM, GTF3C6, TK1, HMMR, MTCH2, ARHGEF39, KIF11, CSRP1, GBP1, CCR6, PSAT1, PSMC2, KEAP1, CDC25A, IQGAP3, SMC2, RMI1, GMPPB, CFP, NME8, MESP1, EDA, ATP8B3, TPGS2, WDR18, DYNLT2B, SGO2, GGH, LTB, CCDC134, DDX11, CCNA2, CCDC50, POLR2H, TUBA1C, SLC26A11, CDCA4, H4C1, MAGOHB, CCDC51, COPS3, RAN, GEMIN2, SKA2, C4orf46, LRRC20, NUF2, SPAG5, PHF19, TACC3, MCM7, PHACTR1, H1-5, GPC1, CLEC4E, POLD1, DTL, IFNGR2, MGP, POLR3K, S100B, CHEK1, DCT, ATAD2, KLRF1, NCKIPSD, ILF2, PTPRR, VDAC3, PILRA, TONSL, SHTN1, RAD51AP1, CCT2, FABP5, PRAME, TCF19, RNASEH2B, SYCE2, HLA-DRA, SPAG6, COQ2, FUT7, MAL, PPFIBP2, CD38, NCAPG, FBXO43, TRIQK, KCTD12, CYGB, SPINT2, DSEL, ZWINT, CDKN2C, ACTB, INCENP, CCDC150, SMC1B, ALYREF, ATP23, DKC1, HSBP1, EPB41L2, NUDT8, CARHSP1, CBX5, H2BC10, MMP2, NETO2, H3C11, PKM, FCER1G, ZNF93, ESPL1, CCNB1, JPT2, C18orf54, DPP3, ANP32A, FOXM1, FOXRED1, ZNF726, DMKN, NMU, HSPA14, MKI67, POLE, RPP30, RCC2, SUV39H1, CEND1, TEX30, C20orf204, FOXRED2, MTHFD1, SRGAP1, H2BC9, HNRNPD, NCAPG2, DONSON, SLC25A5, GLRX3, RUMY1, PFAS, STIP1, LMCD1, MCM3, WDR5, LCNL1, CALM3, LIN9, RIBC2, NES, SLC1A5, EXOSC3, LSM5, PTGDR, ASF1B, EBNA1BP2, CDK1, DST, CHAC2, LXN, CNP, GMPS, MAD2L1, NLRP3, FARSB, HJURP, DRC2, ENO1, GAPDH, CD86, NT5DC2, SAAL1, CEP131, TMEM201, CDK4, AKAP12, CDK2AP1, FPR1, PTGDS, PLEKHG3, NCKAP5L, NMI, USP1, LBR, NAPSA, KLRB1, KIF22, SH3RF2, FAR2, APOBEC3H, HDGF, MS4A1, PSRC1, FANCG, ICMT, HNRNPF, TTC39A, MRPL23, TIMELESS, NUDT6, PIF1, NFYB, SLC37A4, SERPINF1, CHTF18, ARHGAP33, LRRC25, HRH2, NDC1, PPIF, P3H3, CPPED1, RUVBL2, WNT7A, SLC40A1, CDC7, SLC43A3, CACNA1A, BLMH, PCBD2, APEX2, CDC23, RANGAP1, RAD18, POLR1G, NTHL1, GPSM2, WDR62, KANK2, ARHGAP11A, EXO1, KNSTRN, HMGN2, VIPR2, BUB1B, CHRNA5, PDZD4, CDCA8, CKAP2L, CHEK2, ATP2A1, ERCC6L, ORC1, TMEM106C, CENPH, C9orf40, FDPS, NUDT5, PSMC3IP, MYO15B, SPARC, CEP76, PDLIM7, SNRNP40, CORO1C, IL7R, KPNA2, CABLES2, PDGFB, MS4A7, C1QL1, ANKRD2, EBP, MIS18A, NEIL1, TJP3, TEDC1, TMSB15A, NCAPH2, SLCO4A1, H2AZ1, DDIAS, KIF24, VDAC1, CLSPN, BRCA1, ARRDC5, PPIA, CSTA, BLM, VRK1, PTCH1, CNTLN, JPT1, HDAC2, MXD3, CD36, CDC45, KIFC1, FANCE, DNAJC9, H3C8, MRM1, LGR6, SHMT1, EXOSC9, TMEM237, PRC1, NPW, MASTL, SPA17, MED20, PUSL1, MGME1, ECM1, PCLAF, SMCO4, BANF1, HMSD, TTF2, HSPD1, RETN, AK5, POLA1, HAUS8, YPEL2, COL6A1, H2AZ2, CYBB, CCDC15, DERL3, CNN3, NOG, FANCL, POGLUT2, MACIR, TYROBP, LPCAT2, BCHE, RFWD3, PSMD1, ZNF516, PRDX1, LGALS2, H2BC14, VPS25, DEPDC1B, DBF4B, SHMT2, APOBEC3A, RPL26L1, HNRNPAB, EMP2, EXOSC2, KHDC1L, FAM111B, APOBEC3B, CD14, GPN3, CCDC34, MCM10, ANP32B, LRRC34, DKK3, ATAD5, PUDP, CCNE1, PRDM13, ADM, CCNE2, MBOAT2, AUNIP, FBLN1, BARD1, STRIP2, SLBP, MYO10, TYR, SMIM14, CST3, HELLS, SUV39H2, SPC24, CCR9, LRRCC1, SNRPG, TADA2A, RPL39L, THOP1, NCAPD2, GART, SAE1, MCM4, PSMB2, MRPS16, LRRC26, PIDD1, RDM1, SPART, KNL1, SLC25A19, EME1, CENPO, GPRASP1, ORC6, H2AX, CREB3L3, MELK, MRM2, NDC80, RAD54B, IQCC, LYZ, S100A1, THOC6, YPEL4, NCAPH, PDSS1, CCDC28B, S100A12, HPRT1

Column: JEM_20202084_TableS7.xlsx-c15-Unnamed_1
Caption: E and F and performed a pathway analysis (Fig. 3 E, Table S6, and **Table S7**)  lists genes enriched in pathways in clusters 2, 6, and 15  Click here for additional data file
Genes (1066): GSTZ1, PSMB2, PLBD1, KNSTRN, HMGB2, ILF2, SUPT16H, YPEL2, H2BC17, PRRG4, OXCT1, PHGDH, FN3KRP, RAB32, PGM2, PSMC2, H1-5, S100A12, SSRP1, MRPL17, UQCRC1, STIP1, ACAD9, ATAD3B, HLA-DRA, CHAMP1, PDGFB, CARHSP1, NT5E, HMMR, CFP, PATJ, LXN, CHEK2, S100A9, CHAF1B, MACIR, FANCA, PMVK, WDR90, EIF4A3, LSM5, GEMIN2, TTC39A, APOBEC3H, KNL1, RFC5, NCKAP5L, UCK2, GPSM2, LKAAEAR1, FOXRED2, HNRNPF, KLF1, RPP25, MRTO4, CASP3, PAQR4, LGALS2, SAPCD2, KRT1, NSG1, TLCD3B, H3C11, PRDX1, SLC43A3, FABP5, SEH1L, BRME1, CDK4, POLA1, GON7, GINS4, CFAP20DC, S100A8, NDUFAB1, TCP11L2, MRM1, LRRC25, C9orf40, RUMY4, ERCC6L, CLEC4E, WDR62, FCN1, CLEC7A, INTS7, HROB, POLD2, FAAP24, GPRASP1, DCLRE1B, NCAPD3, SPI1, E2F2, H2AC12, MKI67, E2F1, ZWILCH, FUT7, REEP4, COL6A1, MMS22L, TUBA1C, MCAT, H2BC9, BRI3BP, SLC40A1, VPS25, RAD51C, BRCA1, TMEM150A, ERI1, TNFAIP2, BLM, H4C3, ILK, DEPDC4, TNFSF8, TRIQK, PDZD4, PUSL1, DDX39A, NR3C2, TST, CTPS1, HMGA1, FANCG, CENPQ, SERPINF1, YPEL4, ARPC5, RAD54B, SPARC, CABLES2, DERA, HAUS8, GCAT, C16orf95, SAC3D1, CSTF2, CD36, UCHL1, KANK2, PCSK1N, PGRMC1, METTL1, MBOAT2, EME1, CTSV, CNTLN, RUVBL1, AHCY, CEP128, REXO5, PXMP2, LYZ, ZNF93, FCER1G, FMN1, SGO1, ARRDC5, AURKA, CST3, NDUFB3, TCP1, CPAP, CPSF3, PARP2, HLA-DRB5, DCTPP1, HPDL, FBXO43, HOMER3, SNRPB, TDP1, CDC20, CCDC73, UTP11, ATP2A1, ATP5F1B, RBBP7, PPIA, FANCL, KATNAL1, TYMS, MCM8, APOBEC3A, GMPPB, CENPM, NAPSA, IL6R, PSAT1, ASGR1, LYPD3, DONSON, TTK, COX5A, COPS3, ACAT2, ALDH1A1, NEURL1B, RAD18, RFC3, ASRGL1, H1-3, ORC1, B4GALT2, FIGNL1, CCT6A, CORO1C, TMCC3, DSEL, CSE1L, APOBEC3B, PRMT5, KPNA2, TYROBP, SMTN, TIMELESS, GPC1, CIP2A, PSMD14, FBP1, MYBL2, SNRPE, NCAPG2, POLE2, SNRNP25, CCNB2, TP53, IL18BP, EBNA1BP2, SPINT2, C1orf162, TEDC2, CCNE2, GMPS, DMC1, ZBTB16, LRRC45, DSN1, ARHGEF39, SMC3, RFC4, IDH2, PSMA2, CD86, RRP7A, FH, NCAPD2, PILRA, DNMT1, PSPH, CDH19, IL7R, ARHGAP24, C5orf34, SUV39H2, CCDC15, TRMT10A, TPM4, CENPW, ANXA5, RETN, AKAP12, MRPL27, SMC1B, RPA3, MXD3, BCL2L12, YWHAH, ANLN, EEF1AKMT4, PSMC3IP, NCKIPSD, CLTA, GFRA3, KIF23, CDCA5, LMNB1, NFYB, MCM3, TAFA1, IGFBP5, MCM10, CCR6, BRCA2, CENPH, H2AC14, ORC6, DST, LSM3, H2AX, SORD, ERI2, TPGS2, IFT22, ANXA2, DKC1, USP1, SKA3, COPRS, RMDN1, POP7, BCHE, ARHGAP11B, RMI2, PDLIM1, PUDP, RAB23, H2BC14, NASP, CEP57L1, VCAN, E2F7, FARSB, TIMM8A, PRIM1, WDR18, HRH2, CENPX, ANKLE1, ATP8B3, SPART, CCNF, LMNB2, CENPU, AK5, MGP, HSD17B6, LRTOMT, LMCD1, LIN9, UNG, LILRB2, CFAP73, EXOSC9, GGH, MRPS16, RPA1, SLCO4A1, ZNF367, MRPL51, TUBB, ACYP1, SUCLA2, RFC2, NSD2, RACGAP1, CHEK1, BATF3, DNA2, RRM2, TEX30, H4C2, CEP85, ABO, TPI1, ECM1, TONSL, MSH6, ZNF467, EZH2, SLC37A4, UQCC2, CYGB, C1QL1, FKBPL, SLC25A5, HAUS1, GAPDH, KHDC1, SLC19A1, CCDC134, GLRX2, PKM, SHMT2, ATP23, SPAG5, POGLUT2, WNT7A, RCCD1, OIP5, TUBB4B, KIF15, MCM4, MARCKS, CCT2, SRGAP1, UBE2C, KIF22, NRM, HMGB1, BAG2, HADH, TRAP1, TMPO, TUBA1B, CNP, NCAPH, CCT5, GCNT4, EBP, PCBD2, POLD1, NEK2, CSTA, MRPL13, CALD1, FBXO4, ERAL1, SASS6, STMN1, CD38, SLC29A1, ALYREF, MRPL23, CYBB, NUP37, CEP15, PCLAF, DCT, GOT1, PRELID3A, NME1, BEX5, PDK4, CCDC51, TMEM106C, NMI, PPP1R14B, CEP55, CDC23, PLEKHG3, NPW, CENPS, HAUS5, ZSCAN18, MMP2, BYSL, CDCA7, THOP1, HCK, SLC1A4, MELK, POLR1G, NUP85, RPP30, CBX2, GTSE1, GATB, TXNIP, FBLN1, MPEG1, KIF18A, PTK2, CENPN, SKA2, CENPP, FDXR, MYB, CDC6, RNASEH2A, CKAP2L, KLRB1, PSMD1, POLR2H, HSPA14, GLRX3, IMPA2, LAP3, H3C12, SAAL1, PRMT3, SIVA1, MCUR1, GBP1, H2AC16, BCAT1, PTGDR, SKA1, ACTL6A, GEMIN6, C3orf18, H3C2, H2BC12, ZNF726, COQ2, MZT1, RPL26L1, CCNB1, DNMT3B, CDK1, ESPL1, SPC25, GPNMB, EFCAB11, DDX11, GEMIN4, RANGAP1, THOC6, VIPR2, IMPDH2, FANCD2, GPN3, PDSS1, PSMA4, TMSB15A, NCAPG, LGR6, SMC2, WDR12, EMC9, THOC3, SGO2, MSH2, TIPIN, TMEM237, CYP27A1, CISD1, TIMP2, ZMYND10, KIR2DL3, CHRNA5, MCM6, MRPL35, SACK1D, RCC2, CDKN3, RNASE2, CFH, CDC25C, CKAP5, RTN4IP1, IFI27L1, CEND1, COQ3, PFAS, HMGB3, IFT25, PSMC3, C4orf46, TTF2, C1QBP, RIBC2, KNTC1, GEN1, TUBB6, PI4K2B, NIPSNAP3A, PCSK5, ZGRF1, DOLPP1, NT5DC2, IGFBP3, EIF2S1, HMBS, TFAP2A, H2AZ2, PFN2, MLH1, ZW10, CDC123, CCDC34, PRDX3, SMC4, ETV7, KHDC1L, HJURP, TOP2A, DEK, RFX8, TXNDC17, IQGAP3, MRPL12, LRR1, GALE, TRAIP, AIFM1, GINS1, CBX3, TUBG1, CSRP1, ANP32E, GNG4, CENPI, NUDT8, PPFIBP2, SNRPG, CNN3, ZNF695, NME8, PSMA3, SMCO4, TMEM201, FEZ1, RUMY3, MRPL39, CDT1, KCNQ1, CHAF1A, DCPS, H2BC11, UBE2T, TXN, SEMA4C, NLE1, MLANA, TTLL12, TPX2, POC1A, SH3RF2, DPP3, MEGF6, MCMBP, ANKRD2, POLQ, DEPDC1B, SPDL1, MT1E, NLRP3, HIRIP3, PDLIM7, PIF1, FANCB, ADM, CHCHD4, SRR, NEIL1, PHF19, INCENP, ZNF516, ERH, ICMT, CTSF, RAN, POP4, CDK2, CENPE, RPP40, MAL, LYPD5, MRPL58, PARVB, ATAD3A, NUDT5, RAD54L, SMIM14, EXOSC2, FKBP3, S100A1, NTHL1, ZWINT, H4C1, PIGU, NUDT6, E2F8, HDAC2, NQO1, DSCC1, TRIM2, TAF5, RAB31, VANGL1, PLK1, CREB3L3, FANCE, SDC4, RNF130, NEMP1, LRRCC1, MTBP, MICB, CAVIN1, HNRNPD, GNB4, PSMA5, CCT8, TJP3, MYO10, CDC45, SPAG6, DMKN, JPT1, HDGF, MTHFD2, POLR3G, CDC25A, NEFH, HNRNPAB, DERL3, ATAD5, DHFR, CACNA1A, FXYD7, MPDU1, CDCA3, PRTFDC1, WDR76, CD14, SLC26A11, SMC1A, EXOSC3, CIBAR1, BIRC5, ITGB3BP, CDCA4, CDCA8, TEDC1, PRAME, SYCE2, SPINDOC, TICRR, HELLS, RDM1, DOHH, KIF24, SNAI2, RUVBL2, FPR1, DTYMK, WRAP53, PRPF19, PLP1, STIL, RND3, BUD13, CEP72, SLC27A2, PTPRR, PGAM1, VSIG1, VRK1, HMSD, BMAL2, ACAT1, SERPINA1, PTTG1, CCDC150, FBXO5, MYL6B, LRRC20, CKS1B, ELOVL4, MED20, AUNIP, RNASEH2B, TESC, XRCC3, POLA2, PRIM2, DARS2, RFWD3, SFXN4, EXO1, PCNA, PTGDS, PBK, GOT2, EPB41L2, CENPK, ARHGAP19, RRP36, MASTL, CD163, FARSA, SLC35D2, TTI2, CDKN2C, SLC1A5, CEP152, APEX2, PARPBP, SLBP, ASPM, BORA, LBR, UMPS, TCF7L2, NFIX, DUT, POLE, MAP3K20, PYCR1, AURKB, CCDC28B, SFXN2, DNAJC9, CEP131, RMI1, ESCO2, FDPS, STOX1, MMP23B, PRDM13, HMGN2, GART, ATAD2, MRM2, KCNK7, CKAP4, TIMP1, NDC80, BAZ1B, TMEM97, SLC1A7, TSFM, SAE1, TP73, PAICS, LTB, DKK3, CHAC2, SPA17, CEP76, ENO1, GINS2, PTCH1, POLR3K, EEF1E1, HSBP1, PIMREG, FKBP10, SEPHS1, MTHFD1, CENPF, NUDT21, DRC2, CDCA7L, TRIP13, YEATS4, TROAP, SKP2, LIG1, MYO15B, RANBP1, BANF1, BRIP1, PLCB1, TFDP1, IQCC, MTCH2, TERT, RUMY1, FN1, BUB1, CCDC167, LRRC42, PHACTR1, COTL1, FOXRED1, CBR1, VDAC1, FAR2, C21orf58, CENPS-CORT, VDAC3, PSMG1, KIF11, DHCR24, EMP2, BUB1B, CDC7, MIS18A, TIMM23, NMU, DDIAS, SHTN1, LSM4, NUF2, NEIL3, IFNGR2, NDC1, NET1, NUP93, PRR11, DYNC2I2, TACC3, H3C3, CACYBP, AARS1, INAFM1, KIF20A, KIFC1, UHRF1, ITPKA, CCNA2, GAL, ACTG1, MCM5, A2M, CENPL, SRD5A3, FAM161A, KIF20B, MND1, RBBP8, POLD3, TEX48, LPCAT2, EXOSC8, PIDD1, RECQL4, EDA, MRPS14, KIR3DL2, RRM1, H2AZ1, ANP32B, CITED4, PPP2R1B, LCNL1, DTL, RAD51AP1, ATP5MC3, MCM2, LRRC34, MAD2L1, ARHGAP33, MCM7, ASF1B, CCDC86, BLMH, LDHA, CKS2, ANP32A, ABCG2, HAT1, NUSAP1, MRPL15, EFNA1, SELENOM, P3H3, MTFR2, RPL39L, TBC1D7, SPC24, XRCC4, UBE2S, C20orf204, CDCA2, LRRC59, HASPIN, DEPDC1, NCAPH2, ARHGAP11A, NLRP2, DBF4B, SHMT1, RUMY2, STRIP2, SEZ6, ECT2, FOXM1, KRTAP19-1, ACVR2A, LILRA5, EMP1, WDR5, SHCBP1, H2BC13, S100B, PLAUR, PLK4, CENPA, KIF2C, WDR4, KLHL23, NABP2, FANCC, CCDC50, WDHD1, GGCT, XYLB, AIMP2, HACD3, DIAPH3, FADS2, MRPL37, HPRT1, JPT2, H3C8, CCR9, NETO2, PKMYT1, UBR7, HSPD1, MDH1, MEIG1, FAM111B, KEAP1, CPPED1, ECI1, SNRNP40, CHTF18, SRPX, PPIL1, BARD1, AFMID, TCF19, GMNN, KLRF1, PRC1, NUP155, CENPO, C18orf54, TYR, FCGR1A, SLC25A10, RCC1, CBX5, NUDT1, GINS3, TADA2A, FANCI, CDK2AP1, PSRC1, GSN, CCDC18, SLC7A7, PPIF, CALM3, KIF4A, CTNNAL1, NOG, MTHFD1L, H4C9, MS4A7, KMT5A, RAD51, TK1, CCNE1, MGME1, KIF14, KIF18B, ACOT7, TALDO1, CRYAB, YWHAE, FEN1, LRRC26, XRCC2, NES, UCHL3, DYNLT2B, GTF3C6, SNRPD1, ALDH4A1, CIT, SUV39H1, MS4A1, H3C7, FIRRM, SLC25A19, MACROH2A1, CYB561D2, DLGAP5, TOPBP1, MESP1, KCTD12, MNDA, CLSPN, CDKN2A, ACTB, MAGOHB

Column: JEM_20202084_TableS7.xlsx-c2-Feature_ID
Caption: E and F and performed a pathway analysis (Fig. 3 E, Table S6, and **Table S7**)  lists genes enriched in pathways in clusters 2, 6, and 15  Click here for additional data file
Genes (847): LYST, PTGDR2, KIF15, XCL2, SKA1, PIK3R3, C19orf81, IL18RAP, IL6R, RAB38, CDC25C, PTGDS, GSN, SPC25, MSC, NOG, STMN1, CDCA7, FCER2, HDAC9, RBBP8, CD300E, MCM5, RYR1, VCAN, GAS7, TNFAIP2, NMUR1, VSIG1, CEBPE, SATB1, MATCAP2, GPR143, SPART, REG4, ADAP1, RRM2, PTGDR, SH2D1A, TUBB6, DCT, WIPI1, UBE2C, CLEC7A, C1QA, MMP2, ZWINT, TMIE, ETV1, CDCA5, DEPDC1, PCSK5, NEBL, AURKB, ARHGAP18, GFI1, NCAPG, EVA1B, NRP1, LANCL3, HLA-DRB5, PALLD, DIAPH3, VEGFA, PCDH1, SHCBP1, CLNK, CCNB2, MAML3, CDCA3, QPCT, MNDA, HLA-DRB1, B3GAT1, CASP10, PON3, GALNT3, CCN3, SHC4, PADI4, MGP, GNB4, E2F1, E2F8, GTSE1, CAV1, TGFBR3, RASGRF2, ABO, SELL, MICU3, PTPRM, GNA15, GAL3ST4, KIF23, TNIP3, IRAK3, C20orf204, DHCR24, RASSF4, KIF20A, PI16, UBE2E2, NCR1, SVOPL, IFNG, MYC, ANLN, MT1A, HMGB3, RNF175, ANPEP, RAB32, TESC, RGMB, ITGAM, HMOX1, ZNF667, METRNL, NEK2, BARX2, TOX2, KCNQ1, FAM53B, MITF, ZEB2, CTNNA1, HLA-DMA, KRT1, FAM114A1, MND1, UCK2, CD109, CDCA2, PDE7B, SLC5A2, SH3YL1, UHRF1, CD160, EOMES, MMP23B, KLRC2, SLC27A2, ZSCAN9, GNAO1, C17orf58, IGFBP4, KLRD1, KIF11, EFCAB13, C12orf75, GCNT4, SPP1, PTTG1, RAD54L, PAM, NUPR2, SEMA3A, ECM1, BCHE, FCGR1A, CAVIN3, SDK2, WNT7A, KRT86, KBTBD11, CCL4, CD63, BMF, ITGA6, FBLN2, CFAP97D2, CYP27A1, ADTRP, KIR2DL3, APOC1, PRF1, POLQ, PLS3, MARCKS, EMP2, PTMS, PDLIM4, SLC4A4, GFPT2, TNK1, MYO1F, TTC38, ANKDD1A, EPDR1, SMPD3, SYNM, SPINK2, DPPA4, S100A8, ANKRD55, TOGARAM2, PKMYT1, BCAT1, PLPP7, PDE9A, E2F2, CCNA2, DSEL, PDK1, NEFL, LGALS2, SPC24, ZFP57, NKG7, IFI27, CSF1R, NBEA, CD14, UTS2, DPP4, SPAG6, MLPH, ZNF683, SLC22A17, MS4A7, SUSD4, DAB2, NUF2, ANXA2, EPHX4, DTL, CDC6, FANCA, GGH, CD248, SLAMF7, RAB31, SRPX, CLIC3, TP73, TNS3, GPR141, CPNE7, HLA-DPB1, HPCAL4, CENPF, CLPSL1, MAP1LC3A, ECRG4, GINS2, DYNC2I2, TRIP13, EPHX2, DUSP4, SLC16A10, SHISA2, SERINC5, ZCCHC12, CTTN, MZB1, SPRY2, SAMD12, CENPW, LHFPL6, P4HA2, DAPK2, GOLM1, CST7, CAVIN1, PRDM1, MOXD1, CD80, USP28, CRIP2, CR2, PDK4, ACTN1, ARHGAP11A, SOX8, CMKLR1, IFNGR2, FGR, TUSC3, SAMSN1, LAMC3, MAL, SMCO4, PDE4A, RHOC, CTBP2, DENND5A, HLA-DQA1, OCM, LGALS3, ATP9A, RASGEF1A, CDC50B, S100A12, BCL7A, MINDY1, PAQR4, CA6, SPATS2L, BEND5, PCSK1N, KIF2C, RGS9, FEZ1, FBLN1, GP5, APOE, TAF4B, AKAP5, ASPM, CAMK1, CLC, CENPI, ITGAX, CLEC4E, PLAAT3, CST3, ARRDC4, MKI67, OXT, PLXND1, SLC1A4, PDLIM1, FCRL6, DSC1, CX3CR1, ESCO2, KCNK5, FASLG, CELA1, TMEM220, MAF, TGFBR3L, TYROBP, CDC42EP1, SLAMF8, TBXA2R, IRF5, AUTS2, PRC1, RAMP1, TTK, TOR4A, SERP2, KIFC1, PMCH, KIF19, CCL4L2, AK5, KIF4A, PLAG1, CYBB, SGO1, DSCC1, CITED4, ADAM23, ATP8B4, GZMB, CKAP2L, AGAP1, MPEG1, CASZ1, REXO5, SLC18A2, GNG12, CCNB1, HMSD, SLC2A8, BHLHE40, ENC1, CDKN2A, TPST1, ASB2, SYNGR3, DENND3, PIR, CEND1, MMP28, KLRC1, TRABD2A, EPAS1, ST6GALNAC1, TNFRSF10D, PCLAF, ATG9B, MCTP2, LAT2, PSRC1, HLA-DQB1, FOXM1, MCM2, FKBP1B, MAOB, MT3, NT5E, SLC5A5, EXPH5, SCD5, MELK, CDK14, CDC20, HLA-DPA1, CDK1, FBLN7, EPPK1, MYBL2, DTHD1, AFAP1L2, TFAP2A, A2M, FADS2, FANCL, NNMT, KCNQ2, CNTLN, SH3RF3, ADGRG1, ADPRH, SEZ6L2, GREM2, TNFSF9, F2RL1, FCN1, CENPM, FAM3C, MS4A6A, CMC1, MYBL1, LGMN, GPNMB, GZMH, FPR1, CDT1, MXRA7, ENTPD1, IGFBP5, AOAH, SNAI2, AURKA, TROAP, EFHD1, TYR, ANXA4, WHRN, FCGR2B, CEP55, CXCL13, LGR6, NCAPH, HOXB7, NCALD, NR5A2, ARMH1, SLC7A8, S100A1, LPCAT2, USP44, ZC3H12C, CES1, ZNRF1, TMEM244, LGALS14, CDKN3, ANKRD35, MEST, GNLY, FGD4, HMMR, JAKMIP2, VCAM1, MXRA8, EDN3, LILRB1, PIF1, SOCS3, LGALS1, PPP2R2B, PLK1, LILRA5, LTB, CSF3R, CD36, GNAI1, ARHGEF12, LMO7, BIRC5, PLEKHG1, ZBTB32, PRSS23, S100A9, TP53I11, CORO1C, MB21D2, CRACR2B, HOPX, ASCL2, HLA-DRA, C1orf21, KNL1, JAKMIP1, TCEAL2, ZNF532, FAIM2, COLGALT2, SMPDL3A, TEDC2, TIMD4, OTOF, OIP5, PRAG1, SULT1B1, CENPN, PRRG4, TGFBI, HOOK1, CYP7B1, SLC40A1, CCL5, CCR7, NAB1, SGPP2, FAM153A, GAB3, RNASE2, ITGA2, CCL3L3, DOCK5, PIMREG, B4GALT5, DUSP5, CSTA, PKIG, TOX, ANKS1B, SPI1, LRRK2, RAD51AP1, GFOD1, RIN1, ANKRD31, SFRP5, EDA, SHTN1, TMCC3, EFNA5, ZBED2, CCL3, C1QC, MT1E, TNFSF4, NFIL3, GOLT1A, LRRN3, GTF3C1, POC1A, KIFC3, MLANA, REEP2, C1orf162, SACK1F, ZNF135, MAFB, KIR2DL1, CD74, XPNPEP2, KLRF1, CRYAB, FCRL3, KDF1, KLRG1, CRIM1, RAB27A, PHEX, C14orf132, CCR5, HNMT, CSGALNACT1, MPST, LRRC25, FAM111B, SPAG1, POLE2, PASK, NUAK1, CD70, CCDC50, TNFRSF9, IFITM10, NRCAM, PARD6G, NKX3-1, CHST12, CEBPD, PLEK, RBM11, ROBO1, PLXNA4, SLC29A1, KLRB1, CTLA4, ZNF516, FAM117B, LYPD3, FABP5, RGS4, LDLRAP1, FCGR3A, EFNA1, MAJIN, PLBD1, BACE2, DACT1, ACTA2, TNFRSF18, TRIM72, GAL, STYK1, IGF1R, LILRA1, CD300A, SPON2, ARMCX1, GOLIM4, FGFBP2, CD163, RNF157, LEF1, WEE1, TMEM171, CENPU, SLC1A7, PHLDA1, FNDC9, CPVL, SSTR3, EDAR, RETREG1, ORC1, SNED1, SDC4, DERL3, EFHD2, HLA-DMB, CDCA8, CYBRD1, MAPK12, TBX21, PIK3AP1, BNC2, MAP3K20, TMIGD2, SKA3, CIITA, AUNIP, SH2D1B, ADGRG5, SLC7A7, CADM1, CD86, C5AR1, PLTP, VSIG2, MLC1, TP53INP1, CD38, SLC7A5, GLUL, NEIL3, LYN, GCK, RCAN2, COL5A3, MS4A4A, VIPR1, IL1R2, CA8, BACH2, LAG3, NUSAP1, IL10, MCM10, HCK, LAIR2, PLK4, HEATR9, PRR5L, RTKN, TPX2, RDH10, ASMT, RGS1, PYGL, OASL, NME8, PLLP, ALPK1, PRCD, CNKSR2, GLIS3, SLC27A3, TXNRD3, QPRT, GNG4, ZNF835, CCL23, CDC25A, KLF7, NOSIP, CTHRC1, B3GNT7, CCL18, PTPRJ, ADD2, PYHIN1, RPRM, APOBEC3H, RAB25, TMEM272, FKBP10, CD81, TYMS, PMP22, CACNA1I, GPR160, SLC1A5, SPINT2, BTNL8, TXK, CENPA, SERPINA1, MAP3K8, TK1, CXCR6, PLPP2, VDR, CSF1, ACTN4, CDA, DLGAP5, CENPE, ST3GAL4, PLP1, EBI3, APOD, DEPDC1B, ICA1L, NR3C2, CTSC, C1QB, MYO7A, CLEC12A, MGST1, CLSPN, CRB3, GZMA, GLDC, LYZ, AGO4, FHIT, PTPRO, SEMA4A, TNFRSF1B, VGF, FKBP9, LMCD1, KIF14, RHOBTB3, PDGFD, TRIB1, HES6, CCR1, YPEL1, CCDC184, MYO1E, EXO1, HRH2, KDELR3, NUAK2, CACNA1A, NES, SOX10, TIGIT, KIR3DL2, PRR11, ITPRIPL2, BUB1B, PRAME, MAN1A1, LILRB2, GPR68, NPPC, CDH19, AMN, ACSM3, DNAI4, PROK2, DNAH6, CRTAM, BUB1, RALGPS2, GPC3, C4BPB, ASF1B, NID1, ACVR1C, ACOT7, CDC45, SAP30, PBK, ABCA2, HAVCR2, PLD6, SPAG5, CLEC11A, TCEA3, TMEM45B, APOBEC3G, GZMK, XCL1, VIPR2, SORCS3, HLA-DQA2, S1PR5, CYRIA, TOP2A, ZNF662, FOXJ1, PON2, HEMGN, ALDH1A1, FCGR2A, FCRLB, HJURP, NMB, GJB6, TLR5, SIRPA, MICAL2, SETBP1, PRRT1, F2R, ATP8A2, KIR2DL4, SCML1, SEMA7A, PDCD1, RTP5

Column: JEM_20202084_TableS7.xlsx-c2-Feature_Name
Caption: E and F and performed a pathway analysis (Fig. 3 E, Table S6, and **Table S7**)  lists genes enriched in pathways in clusters 2, 6, and 15  Click here for additional data file
Genes (846): CDC20, XCL1, E2F1, FEZ1, CEBPD, SNED1, XPNPEP2, LYZ, CCL23, MCM2, FAM3C, C17orf58, ARHGAP18, CYP7B1, SOX8, AK5, TMEM45B, SCD5, IGFBP5, PTPRM, HLA-DPA1, USP44, MXRA8, MAP1LC3A, PLTP, CDA, PDE7B, FCRL6, ENTPD1, HNMT, SELL, TNIP3, DNAH6, MAJIN, NR3C2, ACSM3, CDC42EP1, MND1, NEFL, CRTAM, MCTP2, NUF2, SLC18A2, RYR1, CD81, LRRN3, GALNT3, TXNRD3, TGFBR3, SCML1, RBM11, SMCO4, FBLN2, KIFC3, SAMSN1, RTKN, PTGDR2, VDR, RASGRF2, SPC24, MAN1A1, VGF, GPNMB, CAVIN1, CASZ1, PAQR4, ADAM23, CYBRD1, DUSP4, GCNT4, FAM111B, LDLRAP1, TNFSF9, ORC1, SLC16A10, DENND3, SOX10, AOAH, TYMS, SLC27A3, ADTRP, BACE2, TPX2, ZBED2, DSCC1, LRRK2, ST3GAL4, RBBP8, WIPI1, KDF1, MAOB, RNASE2, HMSD, RAMP1, CTHRC1, GCK, RHOBTB3, ESCO2, UBE2E2, NCAPG, RAB25, DIAPH3, LYPD3, S100A8, CD300A, PRF1, MAF, UHRF1, LILRA1, CENPU, S100A12, SERINC5, SAP30, C5AR1, FAM114A1, TYROBP, SYNGR3, C1QB, LRRC25, EVA1B, MATCAP2, SLC7A8, NKX3-1, MAML3, PRCD, SLAMF7, SH2D1A, MT3, PYHIN1, TIGIT, NT5E, LAMC3, BEND5, FAIM2, TGFBI, PRSS23, KIR2DL4, PKMYT1, PARD6G, SATB1, COL5A3, HEMGN, ANLN, CITED4, SLC2A8, ATG9B, TTC38, EXO1, HOOK1, GPC3, RCAN2, UTS2, ANXA2, MKI67, ZFP57, YPEL1, PDLIM1, PRR11, FGR, KRT86, GJB6, RRM2, TMIGD2, ALPK1, LYST, TBX21, AUTS2, PON2, SLC5A2, HLA-DRA, MYBL2, RASGEF1A, SUSD4, SDK2, GFPT2, HMMR, FCER2, BARX2, DSEL, KIR2DL3, NUAK2, ALDH1A1, WNT7A, GTF3C1, NES, MPEG1, CLSPN, SPP1, ANKRD55, TYR, FAM53B, CTSC, APOBEC3G, PRC1, SPAG1, ZBTB32, CFAP97D2, ABCA2, CD36, ZNRF1, VSIG1, SOCS3, MNDA, ZWINT, MAL, BUB1B, IL1R2, MS4A4A, GNB4, CA6, HLA-DRB1, EFCAB13, ST6GALNAC1, PLLP, PCSK5, S100A9, AURKA, LMCD1, NOSIP, MMP28, RGS9, LGALS1, ASF1B, BCAT1, TMEM171, CD300E, SGPP2, HPCAL4, KIF4A, PCDH1, POC1A, TRIP13, PIK3R3, PDCD1, PRAME, TOX, PTGDS, TNFSF4, PLEKHG1, SLC7A7, MICU3, RETREG1, RGMB, C1orf21, SMPD3, CDK14, LILRA5, DERL3, ZNF135, LANCL3, CLEC11A, JAKMIP1, TMEM272, ATP8B4, ITPRIPL2, CD38, IGFBP4, IL18RAP, BCL7A, TRIB1, FGFBP2, KIR2DL1, POLE2, E2F2, HLA-DQA1, SPON2, ANPEP, FBLN7, PADI4, PASK, GSN, MLPH, GNG4, SERP2, CLC, CENPN, P4HA2, PLBD1, OTOF, TRIM72, ABO, CENPF, SYNM, EXPH5, MB21D2, RNF157, SPATS2L, RGS4, ZNF516, LYN, MEST, ZNF683, ITGAM, RNF175, ADD2, FNDC9, DTL, TOR4A, KIF2C, ATP9A, SPC25, CCNB1, CDCA8, HAVCR2, APOE, APOD, CSF1R, PMCH, PTPRO, PDGFD, SPINK2, PDE4A, CCR7, CD109, CIITA, MYO1E, GGH, SPINT2, TK1, ANKDD1A, TMEM220, ITGA6, HOPX, FBLN1, SLC1A4, CRYAB, CELA1, HOXB7, GZMA, DAB2, HLA-DMB, TNFRSF9, CMC1, IFNG, SPI1, LAT2, GPR160, KLRG1, GOLT1A, CPNE7, CD74, CD163, GOLM1, AUNIP, S100A1, DEPDC1B, HEATR9, MAFB, GZMH, GOLIM4, LHFPL6, GLIS3, ICA1L, SAMD12, MAP3K20, FPR1, CTNNA1, EFNA1, SHC4, TNFRSF18, NRP1, CDCA5, FCRL3, FANCL, ADPRH, DYNC2I2, EFHD2, CDCA3, JAKMIP2, PON3, OIP5, RAD54L, F2R, RAB27A, PROK2, CDKN2A, TP73, HRH2, GFI1, PLD6, SIRPA, AGAP1, PIF1, PHEX, EMP2, PLPP2, SETBP1, RTP5, KIF11, PMP22, KIF20A, FKBP1B, MAPK12, DPPA4, KRT1, CDC6, ENC1, GNAI1, COLGALT2, CYBB, MICAL2, BCHE, SEMA7A, CLNK, CCL3L1, HMOX1, CRIM1, IRAK3, HLA-DQA2, MYO1F, MCM10, AKAP5, CD14, PLPP7, ARRDC4, NCAPH, DNAI4, CKAP2L, EFHD1, KLRD1, C1QC, IFNGR2, CD86, RIN1, GFOD1, SLC27A2, GREM2, CSTA, CLPSL1, ZCCHC12, TAF4B, ANKS1B, LPCAT2, BNC2, LGMN, NPPC, KIF19, CA8, CRIP2, KLRF1, SHTN1, FKBP10, KIR3DL2, TOP2A, CTTN, CEP55, CXCL13, KNL1, ECM1, KIFC1, MT1E, F2RL1, LGR6, ARHGEF12, QPRT, CXCR6, EFNA5, EDA, CCL18, NUPR2, VSIG2, REXO5, RAB31, PRR5L, TUBB6, CSGALNACT1, NMB, CD80, ZEB2, MGST1, NUSAP1, PSRC1, KIF23, SNAI2, PLK4, CDKN3, CACNA1I, UCK2, NEIL3, OASL, SORCS3, DCT, NKG7, ASB2, C12orf75, ROBO1, TEDC2, ASPM, NMUR1, BUB1, TP53I11, SULT1B1, TROAP, CMKLR1, FASLG, NFIL3, VIPR1, ARMCX1, IFITM10, EOMES, GNG12, C1QA, MT1A, SACK1F, CTBP2, MLANA, SLC1A7, LGALS2, NEK2, TNFRSF1B, CENPA, SPAG6, GPR68, BMF, PTMS, ACVR1C, RDH10, CAVIN3, CCR5, TMIE, LMO7, SPART, KCNK5, CCR1, SHCBP1, NEBL, APOBEC3H, FCN1, GAL3ST4, RAB38, PLK1, SLC4A4, FHIT, TBXA2R, CLEC4E, FAM153A, CAMK1, PBK, MPST, GZMK, B4GALT5, RALGPS2, PLP1, GTSE1, CADM1, IL10, CACNA1A, SMPDL3A, ETV1, KCNQ1, SEMA3A, SKA1, FANCA, TNS3, PTGDR, FOXM1, KLRC2, CASP10, FCRLB, SLC1A5, CCL5, VEGFA, TMCC3, RASSF4, CYRIA, GZMB, FCGR2B, ARMH1, METRNL, SERPINA1, GNLY, LEF1, CCL3, PPP2R2B, DACT1, ITGA2, UBE2C, ASCL2, AFAP1L2, IGF1R, TP53INP1, PALLD, PRRG4, CCNA2, TTK, CCL4L2, MMP2, ASMT, CNKSR2, PDE9A, EBI3, CAV1, DOCK5, HLA-DMA, HJURP, GLDC, OCM, NBEA, GAB3, FCGR3A, PIK3AP1, PTPRJ, CENPW, BHLHE40, SHISA2, NNMT, KIF15, IRF5, SRPX, POLQ, SH3RF3, CPVL, PRRT1, IL6R, PRAG1, MMP23B, AGO4, CRB3, APOC1, PAM, SLC7A5, GPR141, TIMD4, EPAS1, ITGAX, CRACR2B, BTNL8, CENPM, SEMA4A, ATP8A2, FKBP9, ZNF667, NR5A2, TLR5, FGD4, DUSP5, NOG, TESC, CENPE, CSF1, SGO1, PIMREG, CST7, DEPDC1, ZNF532, DAPK2, WHRN, BACH2, MYO7A, CEBPE, HES6, CDC50B, WEE1, SSTR3, TUSC3, CCDC50, CD248, CTLA4, DENND5A, MITF, MELK, CENPI, FAM117B, ZNF835, TOX2, DPP4, MYBL1, SFRP5, LAG3, CR2, EPPK1, ARHGAP11A, PCLAF, FOXJ1, EDN3, KDELR3, PYGL, CYP27A1, SEZ6L2, GNAO1, DSC1, TOGARAM2, VIPR2, MS4A6A, VCAN, TPST1, PLAG1, SDC4, LGALS3, FCGR1A, FABP5, HCK, A2M, TXK, RPRM, NRCAM, MLC1, TGFBR3L, B3GNT7, ACTN4, PIR, MCM5, SLC5A5, EPHX4, IFI27, NAB1, CLEC12A, EDAR, CLEC7A, KCNQ2, C4BPB, KBTBD11, ZC3H12C, GAS7, PLAAT3, CDCA7, VCAM1, SH3YL1, GLUL, CDK1, XCL2, KLRB1, OXT, ACTA2, AURKB, DTHD1, RGS1, TFAP2A, LTB, NUAK1, CHST12, ANKRD35, FCGR2A, RAD51AP1, ZSCAN9, SLC22A17, PDLIM4, MXRA7, MARCKS, SVOPL, DHCR24, PCSK1N, MOXD1, CD63, GINS2, CSF3R, SH2D1B, USP28, STYK1, CNTLN, GAL, MZB1, LAIR2, TRABD2A, NID1, GP5, MYC, REEP2, BIRC5, CD160, HLA-DQB1, ANKRD31, EPDR1, CX3CR1, CDT1, C19orf81, TNK1, TCEA3, CDH19, MINDY1, S1PR5, HLA-DRB5, ACTN1, KLRC1, SLC40A1, SPRY2, ADGRG1, PRDM1, HLA-DPB1, REG4, CORO1C, CDCA2, C14orf132, ADAP1, CES1, STMN1, CDC45, CST3, ADGRG5, ANXA4, PDK1, B3GAT1, C1orf162, HDAC9, SPAG5, MS4A7, PDK4, E2F8, CDC25C, CLIC3, TNFRSF10D, CD70, GPR143, PTTG1, ACOT7, PHLDA1, GNA15, PLEK, CCNB2, KIF14, ECRG4, TNFAIP2, FADS2, PKIG, CEND1, LGALS14, C20orf204, NME8, NCALD, NCR1, HMGB3, MAP3K8, AMN, MSC, KLF7, PLXNA4, RHOC, LILRB1, SLC29A1, SKA3, ZNF662, TCEAL2, CDC25A, QPCT, CCL4, CCDC184, RAB32, EPHX2, DLGAP5, PLS3, PLXND1, TMEM244, LILRB2, SLAMF8, PI16, MGP
